Paper: PMC10060241
Gene lists read by software from the paper's tables and supplementary files (Rummagene). Names were converted to human gene symbols, whatever the organism studied; row order is not kept.

Column: 41598_2023_Article_32177.nxml--Gene
Caption: various chemokines or chemokine receptors was examined in the TCGA LA dataset (TCGA, Nature **2**)  Chemokines and chemokine receptors, whose mRNA levels were significantly correlated to CD8A mRNA level in TCGA data setChemokinesCCL5CXCL9XCL2CCL4CXCL11CXCL10CXCL13XCL1CCL19CCL4L1Chemokine receptorsCXCR6CXCR2P1CCR5CXCR3CXCR4CCR8CXCR5CCR2CCR4CCR6
Genes (19): CCL4, CXCL10, CCR4, CXCL9, XCL2, CXCR6, CCL4L1, CCR5, CXCR5, CXCR3, CXCR4, CCR8, CXCL11, XCL1, CCL19, CCL5, CCR2, CXCL13, CCR6
